Paper: PMC10758692
Gene lists read by software from the paper's tables and supplementary files (Rummagene). Names were converted to human gene symbols, whatever the organism studied; row order is not kept.

Column: can-23-1362_supplementary_tables_s1-10_suppsf1-sf10.xlsx-Table_S4-Unnamed_5
Caption: Supplementary Tables S1-10  Click here for additional data file
Genes (690): AADAT, ABAT, ABCC3, ABCC8, ABCC9, ABCG1, ACBD7, ACKR2, ACOT4, ACP3, ACSL5, ADAM12, ADAMTS15, ADAMTS5, ADCYAP1R1, ADGRE2, ADGRF1, ADGRF4, ADGRG3, ADRA2A, AGMAT, AHNAK2, AKR1B10, ALDH1A3, ALOX5, ALPG, ALPL, ALPP, AMIGO2, AMY1B, ANG, ANGPTL1, ANK2, ANK3, ANKRD22, ANKRD45, ANO1, ANXA9, AOC1, AOX1, APBB1IP, APLN, APLP1, APOBEC3B, APOD, APOL4, AQP3, AQP5, ARG2, ARHGAP24, ARHGAP27, ARHGEF26, ARHGEF38, ARMC3, ARMCX4, ARSL, ASPNAT, ATP2C2, AUNIP, AVIL, B3GALT4, B3GNT3, B3GNT7, B4GALNT3, B4GALNT4, BAALC, BAIAP2L2, BCL11A, BCL2A1, BCO1, BEND5, BEND7, BEX1, BEX5, BICDL1, BLNK, BMP7, C11orf52, C11orf96, C15orf62, C1QTNF7, C1orf116, C2CD4A, C2CD4B, C3, C4BPA, CA8, CA9, CALB2, CAPN13, CAPN8, CAPN9, CAPSL, CARD10, CATSPERB, CBLN4, CBX2, CCDC170, CCDC74A, CCL8, CCNA1, CCNE2, CD247, CD300A, CD36, CD52, CDA, CDC25C, CDC45, CDCA3, CDH16, CDH2, CDKN2B, CDT1, CDYL2, CEACAM21, CEMIP, CENPK, CFAP144, CFAP47, CFD, CGN, CGNL1, CHGA, CHI3L1, CHI3L2, CHODL, CIMIP1, CLDN10, CLEC4E, CLEC5A, CLIC5, CLIC6, CNTN1, COBL, COCH, COL11A1, COL16A1, COL17A1, COL26A1, COL27A1, COL9A2, COLEC11, COLEC12, COMP, COXFA4L3, CP, CRISP2, CRISP3, CRISPLD1, CRISPLD2, CRTAC1, CRYAB, CSF3R, CST1, CXCL13, CXCL14, CYP11A1, CYP2C18, CYP2C9, CYP2J2, CYP39A1, CYP3A5, CYP4X1, CYS1, CYTH4, DACT2, DAPK1, DAPL1, DDIAS, DENND2A, DENND3, DEPP1, DES, DHRS3, DIO2, DIRAS3, DKK1, DLGAP1, DNAI7, DNAJC22, DNAJC6, DNER, DOCK8, DPP4, DPT, DRC11, DSC2, DYSF, E2F2, E2F7, E2F8, ECEL1, ECM1, EDN3, EDNRB, EFHD1, EFNA1, EGFL6, ELAPOR1, ELN, ELOVL3, ELOVL7, EMID1, ENKUR, ENTREP1, EPHA4, EPHA7, EPHB3, ERP27, ERVMER34-1, ESCO2, ESPL1, EVA1C, EXO1, EYA2, F13A1, FABP4, FAM107A, FAM110C, FAM111B, FAM149A, FAM169A, FAM20A, FAM89A, FBLN2, FBN2, FBP1, FGB, FGF13, FGF7, FGFR3, FGL2, FHDC1, FILIP1, FKBP5, FLNC, FLVCR2, FMO5, FOLH1, FRAS1, FRMD3, FRRS1L, FST, FUT2, FXYD2, FYB2, FZD2, G0S2, GABRE, GALNT12, GALNT14, GALNT15, GALNT5, GAMT, GAREM1, GAST, GATA2, GATA6, GATM, GCNT3, GFOD1, GGT6, GGTA1, GJA4, GJB2, GJB3, GJB6, GLRX, GLT8D2, GMNC, GNA15, GPAT3, GPC3, GPR137C, GPR143, GPRC5C, GPX2, GPX3, GRAMD1C, GRB14, GRB7, GREB1, GSTA1, GTSE1, GZMB, HABP2, HACD1, HAL, HAS2, HAS3, HAVCR2, HKDC1, HLA-DQB1, HMGA2, HMGN5, HPSE, HSD17B2, HSPB6, HYDIN, ICOSLG, IDO1, IDO2, IFI44L, IGF1, IGSF9, IKZF1, IL15, IL15RA, IL17RD, IL20RA, IL27RA, IL36R, INAVA, INPP4B, IRAK2, IRF5, IRS2, IRX3, ITGA11, ITGAD, ITIH5, JPH1, KATNAL2, KAZALD1, KCNC3, KCNIP4, KCNK15, KCNMA1, KCNMB4, KCNN4, KCNQ1, KIAA0513, KIF12, KIF18B, KIF5C, KIR2DL3, KIR2DL4, KIR2DS4, KIT, KLHDC8A, KLK4, KRT5, KRT7, KRT80, KSR1, LAMA1, LAMB3, LAMP5, LBP, LEF1, LEFTY1, LGI2, LGR6, LHFPL7, LIF, LIMS3, LIPH, LMO2, LMO3, LMOD1, LPAR3, LRMDA, LRRC17, LRRC3B, LRRN1, LRRTM1, LTF, LURAP1L, LYPD6, LYPLAL1, MAGED4, MAOA, MAP2, MARK1, MCM10, MCOLN3, MDH1B, MEDAG, MEGF6, METTL24, MFAP5, MFSD2A, MGARP, MGAT4A, MGST1, MKX, MMP1, MMP11, MMP26, MMP7, MPPED2, MRAP2, MSI1, MST1R, MSX2, MT1E, MT1F, MT1G, MT1H, MT1M, MT2A, MUC16, MUC20, MYB, MYCN, MYH11, MYO3B, MYOCD, NABP1, NCAM1, NCMAP, NDRG2, NEIL3, NELL2, NETO2, NKD1, NKG7, NLRC5, NMU, NNMT, NOS3, NOSTRIN, NOX4, NPAS2, NPAS3, NPR1, NPTXR, NRCAM, NRK, NSG1, NTN1, NXNL2, OASL, OGDHL, OLFM2, OLFM4, OVGP1, OXTR, P2RY2, PABPC4L, PAEP, PAMR1, PAPLN, PAQR5, PAX8, PC, PCDH1, PCDH17, PCDH19, PCDH7, PCED1B, PCSK5, PDGFA, PDZK1IP1, PGCKA1, PGR, PHACTR1, PHYHIPL, PI3, PID1, PIGR, PIMREG, PIP5K1B, PLA1A, PLAAT3, PLCB4, PLCD3, PLCH1, PLCL1, PLEKHB1, PLEKHG4B, PMEPA1, PNMA3, POSTN, PPARGC1A, PPFIBP2, PPP1R14C, PPP1R1B, PPP1R3G, PRELP, PRF1, PRKCQ, PRLR, PROM1, PROM2, PRR15, PRSS12, PRSS22, PRUNE2, PTCH1, PTGER2, PTPRR, PWWP3B, RAC2, RAD54L, RAPGEF3, RARRES1, RASAL1, RASD1, RASEF, RASL11B, RASSF6, RBM11, RBP4, RBP7, RCOR2, REC8, REPS2, RETREG1, RIBC2, RILP, RIMKLB, RIMS4, RIPOR2, RNASE4, RNF183, RNF43, RNFT2, RPS6KA5, RSPH1, RTKN2, RXFP1, S100A1, S100A14, S100A3, S100A9, S100P, SALL1, SAPCD2, SASH3, SAXO2, SCG5, SCGB2A2, SCIN, SCUBE2, SCUBE3, SDCBP2, SDK2, SEMA3A, SEMA3D, SEMA3E, SERPINA1, SERPINA4, SERPINA5, SERPINB8, SERPINE1, SERTM1, SFMBT2, SFN, SFRP1, SFRP4, SGCD, SGK2, SH2D3A, SH3RF2, SHROOM1, SIX1, SKA1, SLA, SLC15A1, SLC16A3, SLC16A7, SLC16A9, SLC1A1, SLC22A23, SLC22A4, SLC26A7, SLC27A6, SLC28A3, SLC2A12, SLC30A2, SLC31A2, SLC34A2, SLC3A1, SLC44A4, SLC47A1, SLC51B, SLC5A1, SLC60A1, SLC6A12, SLC6A9, SLC7A2, SLC7A7, SLCO4A1, SLIT3, SLITRK6, SLPI, SMIM31, SMKR1, SMPDL3B, SNX10, SORBS2, SOSTDC1, SOX17, SPDEF, SPINK2, SPNS2, SPOCK1, SPP1, SPTLC3, STAR, STARD5, STC1, STEAP4, STON2, STOX1, STXBP6, STYK1, SV2A, SYNDIG1, SYT13, SYTL3, SYTL5, TBXAS1, TCEAL5, TCF7, TCN1, TEKT2, TENM3, TENM4, TESC, TFF3, TFPI, TGFB2, THBD, THRB, TICRR, TLR3, TLR5, TMC5, TMEFF1, TMEM119, TMEM125, TMEM154, TMEM196, TMEM252, TMEM37, TMEM45B, TMEM92, TMIGD2, TMOD1, TMPRSS13, TMPRSS4, TMSB15A, TMT1B, TNC, TNFRSF11B, TNFRSF19, TNNC1, TNNT1, TNS2, TRIB3, TRIM6, TRMT9B, TRNP1, TROAP, TSPAN8, TTC22, TTC39A, TTC9, TUBA4A, TUBB2B, TWIST1, TYMP, UBXN10, UGT8, UPK1B, VANGL2, VASH2, VAV1, VCAM1, VEPH1, VNN1, VSTM4, VWA2, VWC2, WFDC2, WIPF3, WNT11, WNT7A, XDH, XK, ZBED2, ZBTB7C, ZCCHC12, ZMYND10, ZNF492, ZNF726, ZNF730

Column: can-23-1362_supplementary_tables_s1-10_suppsf1-sf10.xlsx-Table_S4-Unnamed_6
Caption: Supplementary Tables S1-10  Click here for additional data file
Genes (691): AADAT, ABAT, ABCC3, ABCC8, ABCC9, ABCG1, ACBD7, ACKR2, ACOT4, ACP3, ACSL5, ADAM12, ADAMTS15, ADAMTS5, ADCYAP1R1, ADGRE2, ADGRF1, ADGRF4, ADGRG3, ADRA2A, AGMAT, AHNAK2, AKR1B10, ALDH1A3, ALOX5, ALPG, ALPL, ALPP, AMIGO2, AMY1B, ANG, ANGPTL1, ANK2, ANK3, ANKRD22, ANKRD45, ANO1, ANXA9, AOC1, AOX1, APBB1IP, APLN, APLP1, APOBEC3B, APOD, APOL4, AQP3, AQP5, ARG2, ARHGAP24, ARHGAP27, ARHGEF26, ARHGEF38, ARMC3, ARMCX4, ARSL, ASPNAT, ATP2C2, AUNIP, AVIL, B3GALT4, B3GNT3, B3GNT7, B4GALNT3, B4GALNT4, BAALC, BAIAP2L2, BCL11A, BCL2A1, BCO1, BEND5, BEND7, BEX1, BEX5, BICDL1, BLNK, BMP7, C11orf52, C11orf96, C15orf62, C1QTNF7, C1orf116, C2CD4A, C2CD4B, C3, C4BPA, CA8, CA9, CALB2, CAPN13, CAPN8, CAPN9, CAPSL, CARD10, CATSPERB, CBLN4, CBX2, CCDC170, CCDC74A, CCL8, CCNA1, CCNE2, CD247, CD300A, CD36, CD52, CDA, CDC25C, CDC45, CDCA3, CDH16, CDH2, CDKN2B, CDT1, CDYL2, CEACAM21, CEMIP, CENPK, CFAP144, CFAP47, CFD, CGN, CGNL1, CHGA, CHI3L1, CHI3L2, CHODL, CIMIP1, CLDN10, CLEC4E, CLEC5A, CLIC5, CLIC6, CNTN1, COBL, COCH, COL11A1, COL16A1, COL17A1, COL26A1, COL27A1, COL9A2, COLEC11, COLEC12, COMP, COXFA4L3, CP, CRISP2, CRISP3, CRISPLD1, CRISPLD2, CRTAC1, CRYAB, CSF3R, CST1, CXCL13, CXCL14, CYP11A1, CYP2C18, CYP2C9, CYP2J2, CYP39A1, CYP3A5, CYP4X1, CYS1, CYTH4, DACT2, DAPK1, DAPL1, DDIAS, DENND2A, DENND3, DEPP1, DES, DHRS3, DIO2, DIRAS3, DKK1, DLGAP1, DNAI7, DNAJC22, DNAJC6, DNER, DOCK8, DPP4, DPT, DRC11, DSC2, DYSF, E2F2, E2F7, E2F8, ECEL1, ECM1, EDN3, EDNRB, EFHD1, EFNA1, EGFL6, ELAPOR1, ELN, ELOVL3, ELOVL7, EMID1, ENKUR, ENTREP1, EPHA4, EPHA7, EPHB3, ERP27, ERVMER34-1, ESCO2, ESPL1, EVA1C, EXO1, EYA2, F13A1, FABP4, FAM107A, FAM110C, FAM111B, FAM149A, FAM169A, FAM20A, FAM89A, FBLN2, FBN2, FBP1, FGB, FGF13, FGF7, FGFR3, FGL2, FHDC1, FILIP1, FKBP5, FLNC, FLVCR2, FMO5, FOLH1, FRAS1, FRMD3, FRRS1L, FST, FUT2, FXYD2, FYB2, FZD2, G0S2, GABRE, GALNT12, GALNT14, GALNT15, GALNT5, GAMT, GAREM1, GAST, GATA2, GATA6, GATM, GCNT3, GFOD1, GGT6, GGTA1, GJA4, GJB2, GJB3, GJB6, GLRX, GLT8D2, GMNC, GNA15, GPAT3, GPC3, GPR137C, GPR143, GPRC5C, GPX2, GPX3, GRAMD1C, GRB14, GRB7, GREB1, GSTA1, GTSE1, GZMB, HABP2, HACD1, HAL, HAS2, HAS3, HAVCR2, HKDC1, HLA-DQB1, HMGA2, HMGN5, HPSE, HSD17B2, HSPB6, HYDIN, ICOSLG, IDO1, IDO2, IFI44L, IGF1, IGSF9, IKZF1, IL15, IL15RA, IL17RD, IL20RA, IL27RA, IL36R, INAVA, INPP4B, IRAK2, IRF5, IRS2, IRX3, ITGA11, ITGAD, ITIH5, JPH1, KATNAL2, KAZALD1, KCNC3, KCNIP4, KCNK15, KCNMA1, KCNMB4, KCNN4, KCNQ1, KIAA0513, KIF12, KIF18B, KIF5C, KIR2DL3, KIR2DL4, KIR2DS4, KIT, KLHDC8A, KLK4, KRT5, KRT7, KRT80, KSR1, LAMA1, LAMB3, LAMP5, LBP, LEF1, LEFTY1, LGI2, LGR6, LHFPL7, LIF, LIMS3, LIPH, LMO2, LMO3, LMOD1, LOC102724197, LPAR3, LRMDA, LRRC17, LRRC3B, LRRN1, LRRTM1, LTF, LURAP1L, LYPD6, LYPLAL1, MAGED4, MAOA, MAP2, MARK1, MCM10, MCOLN3, MDH1B, MEDAG, MEGF6, METTL24, MFAP5, MFSD2A, MGARP, MGAT4A, MGST1, MKX, MMP1, MMP11, MMP26, MMP7, MPPED2, MRAP2, MSI1, MST1R, MSX2, MT1E, MT1F, MT1G, MT1H, MT1M, MT2A, MUC16, MUC20, MYB, MYCN, MYH11, MYO3B, MYOCD, NABP1, NCAM1, NCMAP, NDRG2, NEIL3, NELL2, NETO2, NKD1, NKG7, NLRC5, NMU, NNMT, NOS3, NOSTRIN, NOX4, NPAS2, NPAS3, NPR1, NPTXR, NRCAM, NRK, NSG1, NTN1, NXNL2, OASL, OGDHL, OLFM2, OLFM4, OVGP1, OXTR, P2RY2, PABPC4L, PAEP, PAMR1, PAPLN, PAQR5, PAX8, PC, PCDH1, PCDH17, PCDH19, PCDH7, PCED1B, PCSK5, PDGFA, PDZK1IP1, PGCKA1, PGR, PHACTR1, PHYHIPL, PI3, PID1, PIGR, PIMREG, PIP5K1B, PLA1A, PLAAT3, PLCB4, PLCD3, PLCH1, PLCL1, PLEKHB1, PLEKHG4B, PMEPA1, PNMA3, POSTN, PPARGC1A, PPFIBP2, PPP1R14C, PPP1R1B, PPP1R3G, PRELP, PRF1, PRKCQ, PRLR, PROM1, PROM2, PRR15, PRSS12, PRSS22, PRUNE2, PTCH1, PTGER2, PTPRR, PWWP3B, RAC2, RAD54L, RAPGEF3, RARRES1, RASAL1, RASD1, RASEF, RASL11B, RASSF6, RBM11, RBP4, RBP7, RCOR2, REC8, REPS2, RETREG1, RIBC2, RILP, RIMKLB, RIMS4, RIPOR2, RNASE4, RNF183, RNF43, RNFT2, RPS6KA5, RSPH1, RTKN2, RXFP1, S100A1, S100A14, S100A3, S100A9, S100P, SALL1, SAPCD2, SASH3, SAXO2, SCG5, SCGB2A2, SCIN, SCUBE2, SCUBE3, SDCBP2, SDK2, SEMA3A, SEMA3D, SEMA3E, SERPINA1, SERPINA4, SERPINA5, SERPINB8, SERPINE1, SERTM1, SFMBT2, SFN, SFRP1, SFRP4, SGCD, SGK2, SH2D3A, SH3RF2, SHROOM1, SIX1, SKA1, SLA, SLC15A1, SLC16A3, SLC16A7, SLC16A9, SLC1A1, SLC22A23, SLC22A4, SLC26A7, SLC27A6, SLC28A3, SLC2A12, SLC30A2, SLC31A2, SLC34A2, SLC3A1, SLC44A4, SLC47A1, SLC51B, SLC5A1, SLC60A1, SLC6A12, SLC6A9, SLC7A2, SLC7A7, SLCO4A1, SLIT3, SLITRK6, SLPI, SMIM31, SMKR1, SMPDL3B, SNX10, SORBS2, SOSTDC1, SOX17, SPDEF, SPINK2, SPNS2, SPOCK1, SPP1, SPTLC3, STAR, STARD5, STC1, STEAP4, STON2, STOX1, STXBP6, STYK1, SV2A, SYNDIG1, SYT13, SYTL3, SYTL5, TBXAS1, TCEAL5, TCF7, TCN1, TEKT2, TENM3, TENM4, TESC, TFF3, TFPI, TGFB2, THBD, THRB, TICRR, TLR3, TLR5, TMC5, TMEFF1, TMEM119, TMEM125, TMEM154, TMEM196, TMEM252, TMEM37, TMEM45B, TMEM92, TMIGD2, TMOD1, TMPRSS13, TMPRSS4, TMSB15A, TMT1B, TNC, TNFRSF11B, TNFRSF19, TNNC1, TNNT1, TNS2, TRIB3, TRIM6, TRMT9B, TRNP1, TROAP, TSPAN8, TTC22, TTC39A, TTC9, TUBA4A, TUBB2B, TWIST1, TYMP, UBXN10, UGT8, UPK1B, VANGL2, VASH2, VAV1, VCAM1, VEPH1, VNN1, VSTM4, VWA2, VWC2, WFDC2, WIPF3, WNT11, WNT7A, XDH, XK, ZBED2, ZBTB7C, ZCCHC12, ZMYND10, ZNF492, ZNF726, ZNF730

Column: can-23-1362_supplementary_tables_s1-10_suppsf1-sf10.xlsx-Table_S5-Unnamed_12
Caption: Supplementary Tables S1-10  Click here for additional data file
Genes (521): AAAS, AACS, AADACL4, ABHD2, ABLIM1, ABLIM2, ACACA, ACAD10, ACER1, ACSF3, ACTR3B, ADA, ADAM12, ADAMTSL5, ADCY5, ADCY9, ADGRA1, ADGRG5, ADPRHL1, AFF3, AGBL4, AGO3, ALDH1L1, ALDH3A2, ANK2, ANKRD36, ANKRD36C, AP1M1, AP5Z1, APOE, ARHGAP22, ARHGAP39, ARHGAP44, ARHGEF16, ARMH4, ATG16L1, ATP2B2, ATPAF1, ATXN1, AXIN1, B3GLCT, BABAM2, BCL2L12, BEND7, BRAT1, BRI3BP, BRSK2, C10orf90, C11orf65, C12orf76, C18orf63, C19orf18, C4BPB, C8A, CA12, CA9, CACNA1C, CACNA1D, CACNA1H, CACNB1, CALCOCO1, CAMK1D, CAMK2A, CAMTA1, CARD11, CARD8, CARS1, CASZ1, CBFA2T3, CCDC12, CCDC148, CCDC3, CCDC38, CCNT1, CCT6B, CD44, CDC42BPA, CDH10, CDH4, CDH5, CEACAM4, CELSR1, CEP164, CFAP251, CFAP77, CGNL1, CHAF1B, CHD5, CHGA, CHKA, CHL1, CHLSN, CHRNA7, CHST3, CLEC18A, CLMB, CLVS1, CMTR1, CNGB1, COL26A1, COPG2, CORO1C, COX11, CPA6, CPT1C, CREB5, CRK, CRMP1, CRTC1, CRX, CSNK1G2, CTBP2, CTNNA2, CTTNBP2, CYBRD1, CYFIP1, CYP4B1, CYTH4, DCAF7, DCC, DDI2, DENND2C, DENND4A, DGKD, DIP2C, DIS3L2, DLG1, DLG5, DNAH17, DNAI3, DNAJC1, DNAJC11, DNMT1, DOCK2, DPP4, DRC11, DRG2, DSCAML1, DYNC1H1, DYNC2I1, EFCAB9, EFNA2, ELAPOR1, ELAVL2, EMP3, ENOX1, ERICH1, ESYT2, FAF1, FAM107B, FBLN2, FBXL16, FBXL18, FBXO40, FCRL2, FLI1, FNBP1, FRMD4A, GABRB1, GALNT12, GALNT13, GALR1, GANC, GARNL3, GCAT, GCLC, GCNT2, GEMIN4, GLRX5, GLYR1, GNB1, GNG4, GNG7, GON4L, GPAT4, GPC4, GPR160, GPX6, GRAMD1B, GREB1, GREB1L, GRIN2C, GRIN3B, GRK5, GRM4, GSE1, GTF3C1, GTSE1, H2BC15, H2BC6, HCN2, HEPHL1, HFM1, HIF3A, HIPK2, HMBOX1, HMGA2, HNRNPC, HOXA7, IARS1, IDO2, IFT140, IFT81, IMMT, INF2, INO80, INSR, IQSEC1, IRAK2, IRF7, ITGAE, ITGAV, JADE2, JARID2, JPH3, JPT1, KANSL1, KBTBD11, KCNE4, KCNK2, KCNK9, KCNQ5, KCTD10, KDM5A, KIAA0513, KIF21B, KIF26A, KIFC2, KLHDC4, KLHL2, KLK2, KMT5B, KPNA6, KRT33B, KRT83, LAMA1, LAMA5, LAMP1, LARGE1, LARP4, LETM1, LHFPL3, LIN7B, LLGL2, LMBR1, LMNA, LPGAT1, LPIN1, LPIN2, LRRFIP1, LSM14B, LTBP1, LYST, MAEA, MAP7, MAPT, MBOAT7, MCTP1, MECOM, MEGF6, MEPCE, MGAM, MICAL3, MICALL2, MICU1, MKNK1, MLPH, MLXIPL, MMP17, MOB2, MORC1, MORN1, MROH1, MRPL23, MRTFA, MSH3, MTA3, MTPAP, MUC2, MUC6, MVB12A, MYBBP1A, MYH11, MYH7B, MYO10, MYO16, MYO18B, MYT1L, NALF1, NAPA, NAV2, NCBP3, NCKAP5, NCOR2, NDUFAF2, NEURL1B, NFIC, NFILZ, NLRC3, NMRK2, NPIPA3, NRG3, NSF, NSUN7, NTNG2, NTSR1, NUFIP1, NUP62CL, NUTM1, NXN, OLFM1, OPCML, OR11A1, OR2H1, OR3A2, OR5AU1, OR9Q1, OSBPL5, OSBPL9, OTOF, OTOP3, OTUD7A, PACSIN1, PALM, PANK4, PCED1B, PCMT1, PCNT, PCSK6, PDCD2, PDE4D, PDGFRL, PDSS1, PDXK, PGP, PGS1, PIAS1, PIGX, PIK3R5, PKD1L1, PLCG2, PLEKHA6, PLS1, PMS1, PPFIBP1, PPP1R8, PPP2R2C, PPP3CC, PPP5C, PRDM16, PRICKLE2, PRKAR1B, PRKCA, PRKCZ, PRMT8, PRPSAP2, PRTG, PSEN1, PSMD14, PTDSS2, PTH2R, PTK2, PTK2B, PTPN13, PTPRA, PTPRN2, PTPRT, RABGAP1L, RAG2, RBFOX1, RBFOX3, RBM23, RELB, RERE, RFX2, RFX5, RHEB, RIMBP2, RIMS2, RIN2, RNF17, RNF187, RNFT2, RPA1, RPL18A, RPL3L, RPS6KA2, RPTOR, RTN3, RTN4RL1, RUFY1, SACK1F, SCARB1, SCUBE2, SDF4, SDK1, SEC14L1, SEM1, SEMA4B, SEMA6B, SEPTIN9, SERINC2, SF3B3, SGCD, SGCG, SHANK2, SHISAL1, SIL1, SIMC1, SIVA1, SLBP, SLC1A3, SLC22A5, SLC39A11, SLC4A8, SLC6A3, SLC9A3, SLCO2A1, SLCO4A1, SMOC2, SMYD4, SNAPC4, SNX29, SORBS2, SORCS2, SORL1, SPAG17, SPPL3, SRGAP3, ST6GALNAC5, STAB2, STAP2, STX2, STXBP5L, SUFU, SULT4A1, SUSD4, SYMPK, SYNGR3, SYNJ2, SYT9, TAF4, TBC1D1, TBC1D16, TBC1D22A, TCF25, TDRP, TEAD1, TEKT1, TEKT5, TENM2, TENM4, TEX14, TEX15, TFCP2L1, TFDP1, TIRAP, TLK2, TLR1, TMEM132B, TMEM178B, TMEM179, TMEM182, TMEM234, TMEM8B, TMTC4, TNFRSF1B, TNNT3, TNS3, TP53BP2, TRAK1, TRAPPC10, TRAPPC11, TRAPPC5, TRAPPC9, TSNARE1, TTC38, TTC7B, TTYH3, TUBB, TUBGCP5, TXNDC16, UBE2I, UBE3C, UBR4, UBXN7, UNC13C, UNC79, USP22, USP34, USP4, VAV1, VAV2, VPS13B, VPS35, VPS4B, VTI1A, VWC2, WASHC3, WASHC4, WBP2, WDR33, WDR5, WSB1, YIF1B, ZC3H18, ZCCHC14, ZFHX3, ZFP1, ZFP14, ZFPM1, ZFPM2, ZFR2, ZMYM4, ZNF184, ZNF407, ZNF423, ZNF530, ZNF883, ZNF93, ZSCAN23
